Gene lists read by software from the paper's tables and supplementary files (Rummagene). Names were converted to human gene symbols, whatever the organism studied; row order is not kept.

Genes (10): AGO3, BBX, FTL, KPNA3, LPL, P4HA1, PLOD2, RHOBTB3, SMG1, TMEM176A
Column: nihms340048.nxml--Unnamed_1

Genes (70): APBA2, ATP2B2, ATP5F1C, B4GALNT1, CA4, CACNB3, CADM3, CAMKK2, CCDC25, CEMIP, COPS7B, COQ4, CRHR1, CRYM, CYP26B1, DCAF8, DLGAP1, DOCK4, EGR1, ENSA, ERCC1, ETS2, ETV5, EXOSC9, FABP3, FARSA, FBXO9, GBA1, GGPS1, GNAL, GNB5, HBQ1, HYAL3, ICA1, IGFBP6, KBTBD4, KCNK1, LRRC17, MPPED2, NECAB3, NMU, NOVA1, NREP, OPCML, OPN3, OTUD7B, PCSK2, PITPNA, PLEKHB2, PPA2, PSMD14, RETREG2, RFTN1, RGS7, RMND5B, SAE1, SLC25A12, SLC25A15, SLC39A7, SNN, STS, SUGP2, TACC2, THRA, TMEM186, TNFSF10, TPBG, TYRP1, USP19, ZFP64
Column: NIHMS340048-supplement-5.xlsx-Down-regulated-GeneSymbol

Genes (26): ABCA1, ACOX1, AGO3, ANP32A, BAZ1A, BBX, BCAR3, CBFA2T2, CRB1, EIF3E, FTL, ITPRID2, KPNA3, LPL, NOL3, P4HA1, PAIP2B, PKP4, PLOD2, RHOBTB3, SLC35F2, SMG1, SYNJ2BP, TMEM176A, TMEM176B, WNK1
Column: NIHMS340048-supplement-5.xlsx-Up-regulated-GeneSymbol

Paper: PMC3323740
